Source: Rummagene, which extracts columns of genes from supplementary tables. Genes are given as human symbols even where the study used another organism, and not in the table's order.

Genes (10): NQO1 HIF1A PTGS2 CD14 MTTP CCL2 CXCL8 IL1A PCOLCE IL1B
Column: jir-18-13235.nxml-Table_1-Target

Paper: PMC12477280
